Paper: PMC10058139
Source: Rummagene, which extracts columns of genes from supplementary tables. Genes are given as human symbols even where the study used another organism, and not in the table's order.

Column: pone.0283159.s014.xlsx-Ark1-Gene_name
Caption: implicated in atrial fibrillation [26]. A complete list of the genes is found in **S2 Table**  Gene regions included in the assessment of the concordance between RNA and DNA variants.(XLSX)  Click here for additional data file
Genes (31): ACTC1, CASQ2, DSC2, DSG2, DSP, FLNC, GAA, GJA5, GJC1, GLA, KCNA5, KCNH2, KCNQ1, LMNA, MYBPC3, MYH7, MYL2, MYL3, MYL4, NPPA, PKP2, PRKAG2, RYR2, SCN5A, TBX5, TMEM43, TNNI3, TNNT2, TPM1, TRDN, TTN
